Source: Rummagene, which extracts columns of genes from supplementary tables. Genes are given as human symbols even where the study used another organism, and not in the table's order.

Genes (359): ABCC5 ABL1 ABRAXAS1 ACTA2 ACVR1B ADA2 AIMP2 AKT1 AKT2 AKT3 ALK APC AR ARAF ARID1A ARID1B ARID2 ASAH1 ASXL1 ATG4B ATM ATP7B ATR ATRX AURKA AURKB AURKC AXIN2 BAP1 BCL2 BCL6 BCOR BCORL1 BCR BIRC3 BLM BNIPL BORCS8-MEF2B BRAF BRCA1 BRCA2 BRIP1 BRSK2 BTK BYSL C11orf65 C12orf43 C16orf86 CA5B CALR CARD11 CBARP CBL CBLB CCND1 CCND3 CCNE1 CD274 CD79B CDC73 CDH1 CDK12 CDK4 CDK6 CDKN2A CEBPA CHEK1 CHEK2 CIC CREBBP CRLF2 CSF1R CSF3R CTCF CTNNA1 CTNNB1 CUX1 CYLD DAXX DDR2 DICER1 DNAH1 DNAH6 DNAJB2 DNAJC6 DNM2 DNMT3A DOT1L DRC12 DTYMK EED EGFR EGLN1 ENKD1 EP300 EPAS1 EPHA5 EPM2AIP1 EPN1 ERBB2 ERBB3 ERBB4 ERG ESR1 ETFRF1 ETV6 EVI2A EXO1 EZH2 FAM20A FANCA FANCC FANCD2 FANCD2OS FANCE FANCF FAS FBXO11 FBXW7 FGF6 FGFR1 FGFR2 FGFR3 FGFR4 FH FLCN FLT3 FLT4 FRS2 FUBP1 GALNT12 GATA2 GATA3 GEN1 GNA11 GNAQ GNAS GREM1 H1-5 H2AC4 H2AC7 H3-3A H3-4 H3C11 H3C2 H3C4 H4C13 H4C2 HGF HMGXB3 HNF1A HOXB13 HPDL HSP90AA1 HSPA4L ID3 IDH1 IDH2 IFI30 IGF1R IGFLR1 IGL IKZF3 IL5 IL7R INHBA IRF4 JAK1 JAK2 JAK3 KAT6A KDM5C KDM6A KDR KEAP1 KHDC4 KIT KLC1 KLLN KMT2A KMT2B KMT2C KMT2D KRAS LETM1 LGALS9 LGALS9B LGALS9C LIMD2 LRP1B LTBP4 MAP2K1 MAP2K2 MAP3K1 MAP3K14 MAP4K2 MCL1 MCRIP1 MDM2 MDM4 MED12 MEF2B MEN1 MET METTL23 MFSD11 MIEN1 MITF MLH1 MRE11 MRPS18C MSH2 MSH6 MTCL2 MTOR MUTYH MXRA7 MYCL NF1 NF2 NFE2L2 NFKBIA NKX2-1 NKX2-2 NKX2-4 NOTCH1 NOTCH2 NOTCH3 NPM1 NSD1 NSD2 NTRK1 NTRK2 NTRK3 OSMR PA2G4 PAFAH1B3 PALB2 PARD6A PAX5 PBRM1 PDE9A PDGFRA PDGFRB PHF6 PHF7 PHKG2 PIK3CA PIK3R1 PIK3R2 PIM1 PKD1 PLCG1 PMS1 PMS2 POLD1 POLE PPP1R27 PRAC2 PRDM16 PRKAG1 PRKAR1A PRKDC PRSS1 PRSS21 PRUNE1 PTCH1 PTEN PTPN11 PTPN9 PTPRN2 PXMP2 RAC1 RAD21 RAD23A RAD50 RAD51 RAF1 RASGEF1A RB1 REEP5 REEP6 RET RFC1 RHEB RHOA RIBC1 RIT1 RNF43 ROS1 RUNX1 SDHB SETBP1 SETD2 SF3B1 SH2B2 SH2D2A SLC13A2 SMAD4 SMARCA4 SMARCB1 SMC1A SMC3 SMO SOCS5 SOX2 SOX8 SPOP SPRTN SRC SRP19 SRSF2 STAG2 STAT3 STK11 STRADA SUFU SUZ12 SYN1 TAL1 TAPBP TCF3 TENT5C TERT TET2 TGFBR2 TIMM8A TMED1 TMEM108 TNFAIP3 TNFRSF14 TP53 TRAF3 TRB TSC1 TSC2 TSGA10 TSHR TSNARE1 TSPAN31 TUBA4B U2AF1 U2AF1L4 U2AF2 UBXN2B VHL WT1 XPO1 XRCC3 XRN1 ZBTB22 ZBTB32 ZFYVE21 ZNF217 ZNF276 ZNF496 ZNF598 ZPBP2 ZRSR2
Column: 41598_2025_96204_MOESM1_ESM.xlsx-LC1_T2_S4-ANN_GENE

Genes (1204): ABCC5 ABL1 ABL2 ABRAXAS1 ABT1 ACAP3 ACBD3 ACOXL ACSBG2 ACSF2 ACTA2 ACVR1B ADA2 ADAMTS1 ADAMTSL1 ADAP1 ADAT3 ADCYAP1R1 ADGRA1 AFF3 AGAP3 AGBL5 AGPAT3 AHCY AHNAK2 AHRR AIMP2 AKAP12 AKAP6 AKT1 AKT2 AKT3 ALDH3A2 ALDH3B1 ALK ALS2 AMMECR1 ANGPTL5 ANK1 ANKS1B ANO9 AP1M2 AP3S2 APC APOL3 AR ARAF ARHGAP28 ARHGAP45 ARHGDIG ARHGEF1 ARHGEF11 ARHGEF3 ARID1A ARID1B ARID2 ARMC3 ARMH1 ARPIN-AP3S2 ARRB1 ARSJ ASAH1 ASPG ASTN1 ASXL1 ASXL3 ATAD3B ATAD3C ATCAY ATG2B ATG4B ATM ATP10A ATP11A ATP2A3 ATP4B ATP7B ATP8A2 ATP8B3 ATP8B4 ATP9A ATR ATRX AURKA AURKB AURKC AXDND1 AXIN1 AXIN2 B4GALNT3 BAIAP2L1 BAP1 BBC3 BCAR3 BCAS4 BCL11A BCL2 BCL2L1 BCL2L14 BCL6 BCOR BCORL1 BCR BEST4 BGN BHLHE22 BHLHE23 BHMT BICRA BICRAL BID BIRC3 BLM BMAL1 BMERB1 BMP6 BMP8A BNIPL BORCS8-MEF2B BRAF BRCA1 BRCA2 BRIP1 BRSK2 BTBD2 BTK BYSL C11orf21 C11orf65 C12orf43 C14orf180 C16orf86 C22orf15 C22orf39 C2CD2 C4orf50 C9orf72 CA5B CAB39L CABP7 CACNA1A CACNA1C CACNA1F CACNA1H CACNA1I CACNG2 CACTIN CADM1 CALM3 CALR CAMK1G CAMKMT CAMTA1 CAPN11 CAPZB CARD11 CASD1 CASR CAVIN2 CBARP CBL CBLB CBLC CBS CCDC60 CCDC88A CCDC88B CCND1 CCND3 CCNE1 CCNG2 CD151 CD209 CD274 CD79A CD8B CDC34 CDC42BPB CDC73 CDH1 CDH13 CDH16 CDH4 CDK12 CDK4 CDK6 CDKN2A CEBPA CEP104 CEP126 CEP72 CERS2 CFAP161 CFAP46 CFAP54 CFAP74 CFAP77 CHAD CHCHD10 CHD6 CHEK1 CHEK2 CHFR CHPF2 CHRNA4 CIC CLCN4 CLDN10 CLEC17A CLEC20A CLMB CLPTM1 CLSTN2 CNBD2 CNIH2 CNKSR1 CNTN2 CNTNAP2 COG6 COL16A1 COL20A1 COL26A1 COL4A1 COL4A4 COL5A1 COL6A3 COQ8B CORO7 CORO7-PAM16 COX19 CRAMP1 CRB3 CREB5 CREBBP CRLF2 CRLF3 CRYBG3 CRYGN CRYL1 CSDE1 CSF1R CSF3R CSMD3 CSNK1G2 CST3 CTBP2 CTCF CTIF CTNNA1 CTNNB1 CTNND2 CUX1 CUX2 CYB5R2 CYLD CYP4F22 DAB1 DAGLA DAXX DCAF11 DCDC2 DDHD2 DDR2 DEGS2 DENND1A DENND1C DENND2A DENND6B DGKE DGKH DGKQ DHRS12 DICER1 DLG1 DLG2 DLG3 DMAC1 DMD DMGDH DNAAF5 DNAH1 DNAH6 DNAJA3 DNAJB2 DNAJB6 DNAJC17 DNAJC22 DNAJC5 DNAJC6 DNER DNHD1 DNM2 DNMT3A DOCK4 DOT1L DRC1 DSCAM DTL DTNB DTYMK DUSP1 DUSP10 DUSP12 EBF4 EED EEF1A2 EEF1D EEFSEC EFHC1 EGFR EGLN1 EGLN3 EHD1 ELFN2 EMC3 EMILIN1 EML1 ENKD1 ENTPD6 EP300 EPAS1 EPHA3 EPHA5 EPHB2 EPM2AIP1 EPN1 EPS15L1 ERBB2 ERBB3 ERBB4 ERG ERGIC1 ESR1 ESYT2 ETFRF1 ETV6 EVI2A EVL EVPL EXD3 EXO1 EXOC2 EYA2 EZH2 FAAH2 FADS6 FAIM2 FAM107A FAM135A FAM186A FAM20A FAM20C FAM219A FAM241B FAM76A FAM81B FANCA FANCC FANCD2 FANCD2OS FANCE FANCF FAR2 FARP1 FAS FBP1 FBXL7 FBXO11 FBXO8 FBXW7 FGD1 FGF12 FGF4 FGF6 FGFR1 FGFR2 FGFR3 FGFR4 FH FIP1L1 FLCN FLT3 FLT4 FOLR3 FOXK1 FOXK2 FOXP4 FRAT2 FRMD1 FRMPD1 FRS2 FSTL3 FSTL4 FUBP1 FZD9 FZR1 GABBR2 GAL3ST2 GALNT12 GALNT13 GALNT9 GAMT GAS2 GATA1 GATA2 GATA3 GATA5 GBX1 GCHFR GDPD5 GEN1 GET4 GGT7 GID8 GK5 GLB1L3 GLDC GLIS2 GLP1R GLT1D1 GNA11 GNA14 GNAQ GNAS GNB1 GOLGA3 GOPC GOSR1 GPATCH4 GPATCH8 GPR108 GPT2 GREB1 GREM1 GREM2 GRHL1 GRID1 GRIN2A GRM1 GRM7 GRM8 GRTP1 GSTP1 GZMB H1-5 H2AC4 H2AC7 H2BC12L H3-3A H3-4 H3C11 H3C2 H3C4 H3C6 H4C13 H4C2 HDAC4 HECW1 HECW2 HELZ2 HFE HGF HIRA HIVEP3 HK3 HLA-A HMCN2 HMG20B HMGXB3 HNF1A HNF1B HOXA7 HPCAL1 HPDL HRH3 HS2ST1 HSD3B7 HSF2BP HSP90AA1 HSP90AB1 HSP90B1 HSPA4L HSPG2 HSPH1 HTR6 HUS1B ICE1 ID3 IDH1 IDH2 IFI27L2 IFI30 IGF1R IGFALS IGFLR1 IGSF21 IHH IKZF3 IL7R INF2 ING5 INHBA INSC INSIG2 INSR INTS4 IP6K3 IQSEC1 IRAG1 IRF4 IRS1 ISOC2 ITGA5 ITGA7 ITPKB JAK1 JAK2 JAK3 JAKMIP3 JPH2 JUP KALRN KANK1 KAT6A KATNIP KCNAB1 KCND2 KCNIP4 KCNJ11 KCNK12 KCNN1 KCNQ1 KCNS3 KCP KDM5C KDM6A KDR KEAP1 KHDC4 KHK KIAA0513 KIAA1671 KIAA1958 KIF1A KIF21B KIF26B KIRREL3 KIT KLC1 KLHL21 KLLN KMT2A KMT2B KMT2C KMT2D KRAS KRTAP10-12 LAMA5 LAMB3 LAMC2 LAMC3 LANCL2 LARGE1 LARS2 LCN9 LETM1 LGALS9 LGALS9C LHFPL3 LIMD2 LIME1 LMF1 LMNA LMNB2 LNX2 LPCAT1 LRCH1 LRFN5 LRP1B LRP6 LRRC27 LRRFIP2 LRSAM1 LSM14B LSM4 LTBP4 LTO1 LYRM4 LYST MACF1 MACROD2 MAD1L1 MAEA MAGEE1 MAN2B2 MANBAL MAP2K1 MAP2K2 MAP2K4 MAP3K1 MAP3K12 MAP3K14 MAP4K2 MAPK1 MAPK15 MAPK8IP3 MARF1 MATK MB MB21D2 MCL1 MCM4 MCRIP1 MCU MDM2 MDM4 MED12 MED15 MED25 MEF2B MEF2D MEGF6 MEN1 MEST MET METTL22 METTL23 METTL26 MFSD11 MGAT5 MIA3 MICAL3 MIEN1 MIMS2 MIPOL1 MITF MLH1 MMP25 MOB2 MORF4L1 MORN1 MPRIP MRFAP1 MROH7 MRPL48 MRPS18C MSH2 MSH6 MT-ND1 MT-ND2 MT1HL1 MTCL2 MTF2 MTOR MUC1 MUC21 MUC5B MUTYH MVK MXRA7 MYBL2 MYCL MYH14 MYH7B MYO15A MYO15B MYO1F MYO9B MYOM2 MYRF MYRIP MYT1L N4BP2L1 NADSYN1 NALCN NANOS2 NAPA NASP NAV2 NCF2 NCK2 NCOA6 NDE1 NDUFS7 NDUFS8 NECAB2 NECAP2 NECTIN1 NEDD4L NEK6 NELFA NF1 NF2 NFE2L2 NFKBIA NFKBIE NKX2-1 NKX2-4 NLRP13 NOL12 NOL4L NOTCH1 NOTCH2 NOTCH3 NOTUM NOXO1 NPEPL1 NPIPB15 NPM1 NR5A1 NRAS NRL NRXN2 NSD1 NSD2 NSUN7 NTF3 NTM NTRK1 NTRK2 NTRK3 NUBP2 NUDT3 NUMBL NXN NXPH1 NYAP1 OPCML OSMR OST4 OTOF P2RY1 PA2G4 PAK3 PALB2 PANK4 PANX1 PARD6A PARVB PAX2 PAX5 PBRM1 PBX4 PBXIP1 PC PCBP2 PCDH11X PCDH15 PCDH19 PCDH8 PCSK2 PDE10A PDE4C PDE4D PDE6G PDE9A PDGFRA PDGFRB PDIA2 PDK1 PDPK1 PDX1 PDXK PDZD2 PDZD7 PEPD PERM1 PGPEP1L PHACTR1 PHACTR3 PHF6 PHF7 PHKG2 PHLDA2 PHLDB1 PI4KA PIGP PIK3CA PIK3R1 PIK3R2 PILRB PIM1 PIP4K2A PIP5K1C PKD1 PKNOX2 PKP1 PLAC8 PLCB3 PLCG1 PLCH2 PLEKHB2 PLEKHH1 PLEKHJ1 PLEKHN1 PLEKHO2 PLXNA1 PLXNB2 PLXNB3 PMS1 PMS2 PMVK PNPLA3 PNRC1 POFUT2 POLA2 POLD1 POLE POLR2E POLR2F POLR2L POLR3F POLR3K POU2AF2 PPM1D PPP1R14B PPP1R27 PRB2 PRDM1 PRDM16 PRKAG1 PRKAR1A PRKDC PRKN PRR18 PRR5 PRRX1 PRSS1 PRSS21 PRSS36 PRUNE1 PSMA7 PSME4 PSMG4 PTCH1 PTEN PTGS1 PTOV1 PTPN11 PTPN3 PTPRD PTPRF PTPRJ PTPRK PTPRN2 PTPRS PTPRU PWP1 PXMP2 RAB11FIP5 RAB3A RAB3IL1 RAB40C RAC1 RAD18 RAD21 RAD23A RAD50 RAD51 RAF1 RALGDS RAMACL RAPGEF3 RASA3 RASGEF1A RASGEF1B RAVER2 RB1 RBBP8 RBBP9 RBFOX1 RBFOX3 RBM24 RBM38 REEP5 REEP6 RELL1 RERE RET RFX2 RHBDD2 RHBDF1 RHEB RHOA RHPN1 RIBC1 RIBC2 RIN3 RIPOR1 RIPOR3 RIT1 RMI2 RNF111 RNF150 RNF152 RNF43 ROBO2 ROS1 RPS10-NUDT3 RPS6KA2 RPS6KA4 RRAD RRBP1 RRP1B RSF1 RSPO4 RUNX1 RYR2 SARDH SART1 SBNO2 SCAMP4 SCAP SCAPER SDHB SDK1 SDK2 SEMA7A SETBP1 SETD1A SETD2 SETDB1 SF3B1 SGSM1 SH2B2 SH2D2A SH2D4B SH3BP4 SH3GL1 SHANK2 SHB SIGIRR SIK1 SIPA1L3 SIX1 SLAIN2 SLC10A3 SLC13A2 SLC14A2 SLC22A14 SLC22A23 SLC22A3 SLC25A13 SLC25A21 SLC25A24 SLC25A26 SLC25A30 SLC27A4 SLC2A4RG SLC30A6 SLC35B2 SLC35E4 SLC35F1 SLC35F3 SLC35F5 SLC38A8 SLC39A11 SLC3A1 SLC44A1 SLC4A10 SLC67A1 SLC7A7 SLC9A3 SLCO4A1 SMAD2 SMAD4 SMAD7 SMAP2 SMARCA4 SMARCAL1 SMARCB1 SMARCD3 SMC1A SMC1B SMC3 SMC6 SMG7 SMIM35 SMO SMPD3 SNRNP25 SNRNP40 SNRNP70 SNTA1 SNX8 SOCS1 SOCS5 SORCS2 SOS1 SOWAHC SOX1 SOX10 SOX17 SOX2 SOX8 SP1 SPATA13 SPATA2 SPATS2L SPDEF SPMAP1 SPMIP6 SPON1 SPOP SPTAN1 SPTB SRC SRPK3 SRSF11 SRSF2 ST3GAL4 ST6GALNAC3 STAG1 STAG2 STAT3 STEAP1B STIMATE STIMATE-MUSTN1 STK11 STK32C STKLD1 STRADA STT3A STXBP5L SUCLA2 SUFU SULF2 SUN5 SUZ12 SYN1 TAFA4 TAL1 TANGO6 TAPBP TAPBPL TASOR2 TBC1D22A TBC1D32 TBC1D5 TBL3 TBXT TCF3 TCP11 TENT5C TERT TESK2 TET2 TFCP2L1 TFEB TGFBR2 THAP2 THBS3 THEMIS2 THRA TIE1 TIGD5 TIMM10B TIMM8A TINAGL1 TJP2 TLE1 TMED1 TMEM108 TMEM164 TMEM178B TMEM179 TMEM63C TMPRSS4 TMTC4 TNFAIP3 TNFRSF14 TNK1 TNRC18 TNS1 TOE1 TOP1 TP53 TP53I11 TP53TG3C TP73 TPCN2 TPST1 TPTE TRABD2B TRAF2 TRAF3 TRAM2 TRERF1 TRIM44 TRIM46 TRIM66 TRIOBP TRIP10 TRPC5 TRPM5 TRUB1 TSC1 TSC2 TSGA10 TSGA10IP TSHR TSKU TSNARE1 TSPAN10 TSPAN11 TSPAN18 TSPAN31 TSPAN32 TSPAN4 TSPEAR TSPO TTBK1 TTC7B TTLL10 TTLL12 TUBA4A TUBA4B TUNAR TXNDC8 U2AF1 U2AF1L4 U2AF2 UBE3B UBL4A UBXN2B UBXN6 UCKL1 UCN3 UMODL1 UPK3B UQCC5 UROC1 USE1 USP20 USP26 USP33 UTP23 VAMP1 VASH1 VASN VCAN VDR VHL VIPR2 VOPP1 VPS50 VSIG8 VWA3B VWDE WDR4 WDR90 WFIKKN1 WNT2 WSCD1 WT1 XKR5 XPO1 XPO6 XPR1 XRCC2 XRCC3 XRN1 YIF1A ZBTB16 ZBTB22 ZBTB32 ZBTB46 ZCCHC14 ZDHHC11 ZDHHC14 ZDHHC15 ZDHHC22 ZFC3H1 ZFHX4 ZFPM1 ZFYVE21 ZGPAT ZMAT5 ZNF217 ZNF276 ZNF318 ZNF337 ZNF420 ZNF496 ZNF598 ZNF611 ZNF613 ZNF618 ZNF682 ZNF705A ZNF710 ZNF772 ZNF775 ZNF783 ZNF804B ZNF831 ZNF862 ZNF91 ZNHIT6 ZP1 ZPBP2 ZRSR2 ZSCAN22 ZSWIM6
Column: 41598_2025_96204_MOESM1_ESM.xlsx-LC1_T3_Tissue-ANN_GENE

Genes (362): ABCC5 ABL1 ABRAXAS1 ACSF2 ACTA2 ACVR1B ADA2 AIMP2 AKT1 AKT2 AKT3 ALK APC AR ARAF ARID1A ARID1B ARID2 ASAH1 ASXL1 ATG4B ATM ATP7B ATR ATRX AURKA AURKB AURKC AXIN2 BAP1 BCL2 BCL6 BCOR BCORL1 BCR BIRC3 BLM BNIPL BORCS8-MEF2B BRAF BRCA1 BRCA2 BRIP1 BRSK2 BTK BYSL C11orf65 C12orf43 C16orf86 CA5B CALR CARD11 CBARP CBL CBLB CCND1 CCND3 CCNE1 CD274 CD79A CD79B CDC73 CDH1 CDK12 CDK4 CDK6 CDKN2A CEBPA CHAD CHEK1 CHEK2 CIC CREBBP CRLF2 CSF1R CSF3R CTCF CTNNA1 CTNNB1 CUX1 CYLD DAXX DDR2 DERL3 DICER1 DNAH1 DNAH6 DNAJB2 DNAJC6 DNM2 DNMT3A DOT1L DRC12 DTYMK EED EGFR EGLN1 EMC3 ENKD1 EP300 EPAS1 EPHA5 EPM2AIP1 EPN1 ERBB2 ERBB3 ERBB4 ERG ESR1 ETFRF1 ETV6 EVI2A EXO1 EZH2 FAM20A FANCA FANCC FANCD2 FANCD2OS FANCE FANCF FAS FBXO11 FBXW7 FGF4 FGF6 FGFR1 FGFR2 FGFR3 FGFR4 FH FLCN FLT3 FLT4 FRS2 FUBP1 GALNT12 GATA2 GATA3 GEN1 GNA11 GNAQ GNAS GPX1 GREM1 GRIN2A H1-5 H2AC4 H2AC7 H3-3A H3-4 H3C11 H3C2 H3C4 H4C13 H4C2 HGF HMGXB3 HNF1A HOXB13 HPDL HSP90AA1 HSPA4L ID3 IDH1 IDH2 IFI30 IGF1R IGFLR1 IGL IKZF3 IL5 IL7R INHBA IRF4 JAK1 JAK2 JAK3 KAT6A KDM5C KDM6A KDR KEAP1 KHDC4 KIT KLC1 KMT2A KMT2B KMT2C KMT2D KRAS LGALS9 LGALS9B LGALS9C LIMD2 LRP1B LTBP4 MAP2K1 MAP2K2 MAP3K1 MAP3K14 MAP4K2 MCL1 MCRIP1 MDM2 MDM4 MED12 MEF2B MEN1 MET METTL23 MFSD11 MIEN1 MLH1 MRE11 MRPS18C MSH2 MSH6 MTCL2 MTOR MUTYH MXRA7 MYCL NEXN NF1 NF2 NFKBIA NKX2-1 NKX2-2 NKX2-4 NOTCH1 NOTCH2 NOTCH3 NPM1 NSD1 NSD2 NTRK1 NTRK2 NTRK3 OSMR PA2G4 PALB2 PARD6A PAX5 PBRM1 PDE9A PDGFRA PDGFRB PHF7 PHKG2 PIK3CA PIK3R1 PIK3R2 PIM1 PKD1 PLCG1 PMS1 PMS2 POLD1 POLE PPP1R27 PRAC2 PRDM1 PRDM16 PRKAG1 PRKAR1A PRKDC PRSS1 PRSS21 PRUNE1 PTCH1 PTEN PTPN11 PTPRN2 PXMP2 RAC1 RAD21 RAD23A RAD50 RAD51 RAF1 RASGEF1A RB1 REEP5 REEP6 RET RHEB RHOA RIBC1 RIT1 RNF43 ROS1 RUNX1 SDHB SETBP1 SETD2 SF3B1 SH2B2 SH2D2A SLC13A2 SMAD4 SMARCA4 SMARCB1 SMC1A SMC3 SMO SOCS1 SOCS5 SOX8 SPOP SPRTN SRC SRP19 SRSF2 STAG2 STAT3 STK11 STRADA SUFU SUZ12 SYN1 TAL1 TAPBP TCF3 TENT5C TERT TET2 TGFBR2 TIMM8A TMED1 TMEM108 TNFAIP3 TNFRSF14 TP53 TRAF3 TRB TSC1 TSC2 TSGA10 TSHR TSNARE1 TSPAN31 TUBA4B U2AF1 U2AF1L4 U2AF2 UBXN2B VHL WT1 XPO1 XRCC3 XRN1 ZBTB22 ZBTB32 ZFYVE21 ZHX3 ZNF217 ZNF276 ZNF496 ZNF598 ZPBP2 ZRSR2
Column: 41598_2025_96204_MOESM1_ESM.xlsx-LC1_T3_Organoid-ANN_GENE

Genes (1589): AAMP ABCA2 ABCB1 ABCC4 ABCC5 ABCC6 ABHD15 ABHD16A ABL1 ABL2 ABRAXAS1 ABT1 ACAD10 ACE ACER1 ACTA2 ACTR1A ACTRT2 ACTRT3 ACVR1B ADA2 ADAMTS1 ADAMTS17 ADAMTS18 ADAMTS2 ADAMTSL1 ADAMTSL2 ADAP1 ADAT3 ADGRA1 ADGRL4 ADRM1 ADSS2 AEBP1 AGAP3 AGBL5 AGMO AGPAT3 AGRN AHCY AIMP2 AKAP4 AKT1 AKT2 AKT3 ALDH16A1 ALDH3A2 ALDH3B1 ALDH3B2 ALDH5A1 ALK ALKBH3 ALPI AMMECR1 ANGPTL5 ANK1 ANKH ANKIB1 ANKMY1 ANKRD11 ANKRD27 ANKRD44 ANKS1A ANO2 APC APOL2 APOL3 AR ARAF ARFGAP1 ARHGAP26 ARHGAP39 ARHGAP45 ARHGAP6 ARHGDIG ARHGEF1 ARHGEF10L ARHGEF16 ARHGEF3 ARID1A ARID1B ARID2 ARMH1 ARRB1 ASAH1 ASIC2 ASXL1 ATAD3C ATCAY ATG10 ATG4B ATM ATP10A ATP11A ATP12A ATP2A3 ATP2B3 ATP2C2 ATP4A ATP4B ATP6V0A1 ATP7B ATP8A2 ATP9A ATPAF2 ATR ATRX ATXN10 ATXN1L AURKA AURKB AURKC AXIN1 AXIN2 AZGP1 B3GALT4 B3GAT1 B3GNT6 B4GALNT3 B4GALT7 BAIAP2 BAIAP2L1 BAP1 BBS5 BBX BCAR3 BCAS4 BCL11B BCL2 BCL2L1 BCL2L14 BCL6 BCL7B BCOR BCORL1 BCR BDH1 BDKRB1 BHLHE22 BHLHE23 BIK BIN2 BIRC2 BIRC3 BLM BLTP3A BMP1 BMP6 BMP7 BNIPL BOLL BORCS8-MEF2B BPI BRAF BRCA1 BRCA2 BRI3 BRIP1 BRPF3 BRSK1 BRSK2 BTBD17 BTBD19 BTBD8 BTK BYSL C11orf65 C12orf43 C16orf86 C16orf95 C1QTNF12 C1QTNF4 C20orf203 C21orf58 C22orf15 C22orf39 C2CD2 C3orf18 C4orf46 C4orf50 CA5B CABLES1 CACNA1B CACNA1C CACNA1D CACNA1G CACNA1H CACNG2 CADM1 CALR CAMK2B CAMKMT CAMTA1 CAPZB CARD11 CASR CAVIN2 CBARP CBFA2T2 CBFA2T3 CBL CBLB CBLC CC2D1A CCDC150 CCDC154 CCDC40 CCDC47 CCDC57 CCDC60 CCDC61 CCDC78 CCDC88C CCND1 CCND3 CCNE1 CCNG2 CCNL1 CCR1 CCR3 CCR6 CD151 CD209 CD274 CD47 CD79A CD79B CDC34 CDC37 CDC42BPB CDC45 CDC73 CDH1 CDH12 CDH13 CDH16 CDH22 CDH3 CDH4 CDK12 CDK4 CDK6 CDK8 CDKN2A CEBPB CEP112 CEP126 CEP164 CEP72 CERCAM CERS2 CFAP46 CFAP74 CFAP77 CHCHD10 CHD6 CHEK1 CHEK2 CHMP1A CHMP2A CHMP4B CHPF2 CHRDL1 CHRNA2 CHRNA4 CIAO3 CIC CIT CKM CLCF1 CLCN4 CLCNKB CLDN10 CLDN11 CLEC16A CLIP1 CLMB CLPP CLPTM1 CLYBL CMTM5 CNGB1 CNKSR1 CNOT3 CNTN6 CNTNAP2 CNTNAP5 COBL COL16A1 COL18A1 COL20A1 COL23A1 COL26A1 COL4A1 COL4A2 COL5A1 CORO1A COX10 COX19 CPAMD8 CRAMP1 CRB3 CREB5 CREBBP CRLF2 CRLF3 CRMP1 CRTAC1 CRTC3 CRYBG3 CRYL1 CSDE1 CSF1R CSF3R CSMD2 CSMD3 CSNK2A1 CSTF1 CTBP2 CTCF CTIF CTNNA1 CTNNA2 CTNNB1 CTNNBIP1 CTSD CUX1 CUX2 CYLD CYP20A1 D2HGDH DAOA DAP DAXX DCP1A DDR2 DDX11 DECR2 DEFB119 DEGS2 DENND1C DGKD DGKH DGKI DHPS DHRSX DHX34 DICER1 DIO2 DIO3 DIPK2B DLG1 DLG3 DLGAP2 DLGAP4 DMAC2 DMD DNAH1 DNAH10 DNAH2 DNAH6 DNAJA3 DNAJB2 DNAJB6 DNAJC1 DNAJC22 DNAJC25 DNAJC25-GNG10 DNAJC6 DNAL1 DNER DNM2 DNMT3A DOC2B DOCK1 DOCK2 DOCK4 DOT1L DPY30 DSCAM DTL DTNB DTYMK DUS1L DUSP1 DUSP10 DUSP12 DUSP28 DUSP5 DXO DYNC2I1 E4F1 ECI2 EED EEF1D EEFSEC EFCAB6 EFHC1 EGFR EGLN1 EHD1 EIF2B1 EIF3G EIF3M EIF4H EIF5 ELMOD1 ELN EMC3 EMILIN1 EML1 EML2 EML6 ENDOU ENKD1 ENPP6 ENTPD6 ENTR1 EP300 EPAS1 EPDR1 EPHA3 EPHA5 EPHB1 EPM2AIP1 EPN1 EPPK1 EPS15 EPS8 ERBB2 ERBB3 ERBB4 ERG ERGIC1 ERICH4 ESR1 ESYT2 ETFDH ETFRF1 ETV6 EVC EVI2A EVI5 EVL EVPL EVX1 EXD3 EXO1 EXOC2 EXOC3 EZH2 F10 F12 F13A1 FAAP20 FADS2 FAM124A FAM180A FAM180B FAM186A FAM193B FAM20A FAM20C FAM219A FAM76A FAM81A FANCA FANCC FANCD2 FANCD2OS FANCE FANCF FARP1 FAS FBLN2 FBP1 FBRS FBRSL1 FBXL7 FBXO11 FBXW7 FCAR FFAR3 FGD1 FGD4 FGF4 FGF6 FGFR1 FGFR2 FGFR3 FGFR4 FH FHIP1A FILIP1 FIP1L1 FLCN FLT3 FLT4 FLVCR2 FMNL3 FMR1NB FOSL1 FOSL2 FOXE1 FOXK1 FRS2 FRY FSD2 FUBP1 FUT7 FZR1 GABBR2 GABRP GAL3ST2 GALNT12 GALNT17 GALNT9 GALR1 GAS2 GATA1 GATA2 GATA3 GATA5 GDPD5 GEN1 GGA2 GGT7 GID4 GIGYF1 GIPR GLDC GLG1 GLI2 GLIS2 GLP1R GMDS GNA11 GNA14 GNA15 GNAQ GNAS GNB1 GNB2 GOLGA3 GOPC GOSR1 GOSR2 GPBAR1 GPC1 GPC5 GPD2 GPLD1 GPR141 GPR35 GRAMD4 GRB7 GREB1L GREM1 GREM2 GRIN2A GRK6 GRM4 GRM8 GRTP1 GSE1 GSTP1 GTF2H1 GTF2H3 GTF3C1 GYG1 H1-5 H2AC13 H2AC14 H2AC4 H2AC7 H2BC12L H2BC13 H2BC14 H3-3A H3-4 H3C10 H3C11 H3C2 H3C4 H4C13 H4C2 HAGHL HAPSTR1 HAS1 HBG2 HCN3 HDAC10 HDAC11 HDAC4 HELLS HELZ2 HEMK1 HGF HILPDA HIPK2 HIRA HIVEP3 HK1 HMCN2 HMG20B HMGA1 HMGXB3 HNF1A HNF1B HOXA7 HOXB13 HOXC6 HOXC9 HOXD1 HPCAL1 HPDL HRH3 HSD17B4 HSD3B7 HSF2BP HSP90AA1 HSP90B1 HSPA4L HSPG2 HSPH1 HTR6 HUS1B HYDIN HYLS1 ICA1 ID3 IDH1 IDH2 IER5L IFI30 IFT140 IGF1R IGFALS IGFLR1 IKZF1 IKZF3 IL12RB1 IL17D IL17REL IL25 IL7R INHBA INO80 INPP5A INPP5B INPP5D INSC INSR INSYN2B INTS1 INTS4 IQSEC1 IRAG1 IRF4 IRS1 IST1 ISY1-RAB43 ITGA2 ITGA6 ITGA9 ITGB1 ITGB4 ITGBL1 ITK ITM2C ITPKA JAG1 JAK1 JAK2 JAK3 JAKMIP1 JAKMIP3 JMJD8 JRK JUP KALRN KAT6A KATNIP KCNAB1 KCNC4 KCND2 KCNIP1 KCNK12 KCNK15 KCNK3 KCNQ1 KCNQ2 KCNQ4 KCNQ5 KCNT1 KCNV2 KCP KCTD7 KDM5C KDM6A KDR KEAP1 KHDC4 KHK KIAA0232 KIAA1549 KIAA1671 KIAA1755 KIF19 KIF1A KIF26B KIF4A KIT KLC1 KLHL26 KLHL32 KLHL41 KLK8 KLK9 KLLN KMT2A KMT2B KMT2C KMT2D KRAS KRT72 KRT73 KRT79 KRTAP10-12 L3MBTL3 LAMA4 LAMA5 LAMC3 LARS2 LBP LCNL1 LDLRAD3 LEMD1 LENG1 LETM1 LETMD1 LGALS9 LGALS9B LGALS9C LGR6 LIMD1 LIMD2 LIME1 LLGL2 LMF1 LMF2 LMO7 LMTK1 LMX1B LNX1 LONP1 LPCAT1 LRBA LRCH1 LRP1 LRP1B LRP4 LRP6 LRRFIP2 LRSAM1 LSAMP LSM14B LSM4 LTBP4 LTK LTO1 LY6G5C LYRM4 MACROD1 MACROD2 MAD1L1 MAEA MAF MAFK MAML3 MAMLD1 MAN1A1 MANBAL MAP2K1 MAP2K2 MAP2K4 MAP3K1 MAP3K14 MAP3K4 MAP3K5 MAP4K2 MAPK1 MAPK8IP3 MARF1 MARK4 MARVELD3 MATK MB MB21D2 MCF2L MCL1 MCM4 MCM5 MCRIP1 MDM2 MDM4 ME3 MED12 MED22 MED25 MEF2B MEGF8 MEMO1 MEN1 MEST MET METTL23 MFN2 MFSD11 MGAT5 MGRN1 MIEN1 MIMS2 MITF MLH1 MMP17 MMP25 MNT MOB2 MOCS2 MORF4L1 MORN4 MPG MPP7 MPRIP MRE11 MROH1 MRPL23 MRPL40 MRPS18C MRPS22 MSH2 MSH6 MSI2 MT-ATP6 MT-ATP8 MT-CO1 MT-CO2 MT-CO3 MT-CYB MT-ND1 MT-ND2 MT-ND3 MT-ND4 MT-ND4L MT-ND5 MT-ND6 MTA3 MTCL2 MTERF1 MTG2 MTHFSD MTOR MUC1 MUC2 MUC21 MUC5B MUTYH MVB12A MVP MXRA7 MYCL MYH13 MYH14 MYH6 MYLK2 MYNN MYO15A MYO15B MYO1F MYO3B MYO9B MYOM2 MYRF MYRFL MYRIP MYT1L MZF1 MZT2B N4BP2L1 NAA30 NAA60 NABP2 NADSYN1 NALCN NALF2 NANOS2 NAV2 NBPF1 NCAPG2 NCAPH2 NCF2 NCOA6 NDE1 NDUFS3 NDUFS7 NDUFS8 NDUFV3 NECAB2 NECAP2 NECTIN1 NEK3 NEK4 NEK6 NF1 NF2 NFATC2 NFE2L2 NFIA NFIB NFIX NFKBIA NGF NHERF2 NHLRC4 NICN1 NINL NKX2-1 NKX2-2 NKX2-4 NKX2-5 NLRP5 NME4 NOL4L NOL6 NOM1 NOTCH1 NOTCH2 NOTCH3 NOTUM NOXO1 NPAS3 NPM1 NRAS NRG1 NRP2 NSD1 NSD2 NT5C3A NT5M NTF3 NTM NTRK1 NTRK2 NTRK3 NUBP2 NUDT3 NUP205 NUP210 NUP35 NXN NXNL2 NXPH4 OPCML OR10Q1 OR2A14 OSBPL2 OSBPL5 OSMR OST4 OSTM1 OTOP2 OTOP3 OVOL2 P2RY11 PA2G4 PACC1 PACRG PAGE3 PAGR1 PAK3 PALB2 PALS1 PANK4 PARD3B PARD6A PAX5 PAXIP1 PBRM1 PBXIP1 PCDH11X PCDH15 PCDH7 PCDH8 PCGF5 PCMTD2 PCNT PCSK4 PDE10A PDE4C PDE4D PDE9A PDGFRA PDGFRB PDIA2 PDPK1 PDX1 PDXK PEPD PERM1 PGLYRP1 PHF21B PHF6 PHF7 PHKG2 PHLDB1 PHRF1 PHTF2 PI4K2A PI4KA PIEZO1 PIGP PIGQ PIK3CA PIK3R1 PIK3R2 PIM1 PIP5K1C PITPNM2 PKD1 PKD1L2 PKLR PKP1 PLAC8 PLBD2 PLCG1 PLCH2 PLCL1 PLD5 PLEKHA6 PLEKHB2 PLEKHH1 PLEKHJ1 PLEKHN1 PLIN2 PLXNB2 PMPCA PMS1 PMS2 PMVK PNMA8B PNPLA3 PNRC1 PODNL1 POLA1 POLA2 POLD1 POLD2 POLE POLR2E POLR2F POLR2L POLR3F POLR3K POM121C POU2AF2 POU6F2 PPAN PPAN-P2RY11 PPARGC1B PPM1D PPP1R27 PPP2R2C PPP2R3B PPP2R5E PRAC2 PRAG1 PRB2 PRDM1 PRDM15 PRDM16 PREX1 PRKAG1 PRKAR1A PRKAR1B PRKCA PRKCE PRKDC PRKN PRPSAP2 PRR5 PRRT2 PRRT4 PRSS1 PRSS21 PRSS3 PRSS36 PRUNE1 PSCA PSMA1 PSMA7 PSME4 PSMG4 PSPC1 PTCH1 PTEN PTGDS PTK2B PTK7 PTOV1 PTPN11 PTPN14 PTPN23 PTPN7 PTPRF PTPRJ PTPRK PTPRN2 PTPRS PTPRT PTX4 PWP1 PWP2 PXDNL PXMP2 R3HDM2 RAB11FIP5 RAB30 RAB3A RAB43 RAC1 RAD18 RAD21 RAD23A RAD50 RAD51 RADIL RAF1 RALGDS RANGAP1 RAP1A RAP1GAP2 RAPGEF1 RARB RARG RASA3 RASGEF1A RASGEF1C RASSF3 RAVER2 RB1 RBBP9 RBFOX1 RBFOX2 RBFOX3 RBM19 RBM38 RBPJL RCC2 RD3 REEP3 REEP5 REEP6 RERE RET RFLNA RFX1 RHBDD2 RHBDF1 RHEB RHOA RHPN2 RIBC1 RIBC2 RIMS1 RIMS4 RIN3 RIPOR3 RIT1 RND2 RNF150 RNF152 RNF41 RNF43 RNFT2 ROR2 ROS1 RPL28 RPL7A RPRD1A RPS10 RPS10-NUDT3 RPS18 RPS6KA2 RPS6KC1 RPTOR RRAD RRBP1 RSF1 RSPH3 RSPO4 RTEL1 RUNDC3B RUNX1 RUNX2 RXRA SARDH SAXO4 SBNO2 SCAMP4 SCAP SCAPER SCN8A SCRIB SCX SDC1 SDC2 SDHB SDK1 SDK2 SDS SEC14L6 SELENOV SEMA7A SERPINA1 SERPINB6 SETBP1 SETD1A SETD2 SETDB1 SF3B1 SFMBT1 SGCZ SGSM1 SGSM2 SH2B2 SH2D2A SH2D4B SH3BP4 SH3GL1 SH3KBP1 SH3RF3 SHANK2 SHB SHISA9 SHLD1 SHROOM2 SIM1 SIPA1L3 SIX1 SKI SLAIN1 SLAIN2 SLC10A3 SLC13A2 SLC13A3 SLC15A5 SLC16A7 SLC22A14 SLC22A16 SLC22A23 SLC22A3 SLC24A3 SLC25A13 SLC25A21 SLC25A26 SLC25A30 SLC25A6 SLC2A4RG SLC30A6 SLC35E4 SLC35F1 SLC35F3 SLC35F5 SLC37A1 SLC38A8 SLC39A11 SLC45A1 SLC4A4 SLC7A14 SLC7A5 SLC7A7 SLC9A1 SLCO2B1 SLCO4A1 SLIT3 SLX4 SLX4IP SMAD2 SMAD4 SMAD6 SMARCA4 SMARCB1 SMARCD3 SMC1A SMC1B SMC3 SMC6 SMG7 SMIM29 SMO SMOC2 SMPD3 SMURF2 SNAP25 SNRK SNRNP25 SNRNP40 SNRNP70 SNTA1 SNX29 SNX30 SORBS1 SORBS2 SORCS2 SORT1 SOWAHC SOX1 SOX10 SOX17 SOX2 SOX8 SP1 SPATA33 SPDYA SPHKAP SPMIP6 SPOP SPRING1 SPSB3 SPTA1 SPTAN1 SRC SRPK2 SRSF2 SS18L1 SSTR5 ST13 ST18 ST3GAL3 STAG2 STAT3 STEAP1B STIMATE STIMATE-MUSTN1 STK11 STRADA STT3A STUB1 STUM STX5 STXBP5L SUFU SUGCT SUGP2 SULF2 SUMO1 SUN5 SUZ12 SYN1 SYNDIG1 SYT9 SYTL4 TAF12 TAL1 TALDO1 TAMM41 TAPBP TAPBPL TBC1D22A TBL3 TCF3 TCP11 TEAD3 TELO2 TENT5C TERT TES TESK2 TET2 TFCP2L1 TFEB TGFBR2 TGOLN2 TGS1 THADA THBS3 THSD4 TIE1 TIGD5 TIMM8A TIMP2 TM4SF1 TMC4 TMED1 TMED3 TMEM108 TMEM132D TMEM147 TMEM150B TMEM178B TMEM184A TMEM201 TMEM204 TMEM238 TMEM253 TMEM68 TMPRSS4 TMSB10 TMTC4 TNFAIP3 TNFRSF14 TNFRSF18 TNFRSF19 TNFRSF4 TNR TNRC18 TNS1 TNS3 TOE1 TOP1 TP53 TP53I13 TP73 TPCN2 TPM2 TPO TPP2 TPSAB1 TPSG1 TPTE TRABD2A TRAF3 TRAF7 TRAM2 TRAPPC10 TRAPPC12 TRERF1 TRIM46 TRIO TRPM2 TRRAP TSC1 TSC2 TSGA10 TSHR TSHZ2 TSKU TSNARE1 TSPAN31 TSPAN4 TSPAN9 TSPEAR TTC7B TTLL10 TUBA3E TUBA4A TUBA4B TUBGCP6 TULP4 TUNAR TWIST2 TXLNB TXNL4B TXNRD2 U2AF1 U2AF1L4 U2AF2 UBE2M UBE3B UBL4A UBTD1 UBXN2B UBXN6 UFD1 UGT1A10 UGT1A3 UGT1A4 UGT1A5 UGT1A6 UGT1A7 UGT1A8 UGT1A9 ULK4 UMODL1 UNC5CL UPK3B UPP2 UQCC4 UQCC5 USB1 USE1 UTP23 VAC14 VAMP1 VAT1 VCAN VDR VGLL4 VHL VIPR2 VPS50 VPS52 VSIG8 VTI1B VWA3B VWA5B1 VWA8 VWCE VWDE WDFY4 WDR24 WDR33 WDR4 WDR46 WDR62 WDR74 WDR87 WDR90 WHR1 WIPF3 WNT2 WNT5A WNT7B WSCD1 WT1 WTIP WWTR1 XKR5 XKR6 XKR7 XPO1 XPO6 XPR1 XRCC2 XRCC3 XRN1 XRN2 XYLT1 YBX2 ZBTB22 ZBTB32 ZBTB46 ZC3H3 ZCCHC14 ZDHHC14 ZDHHC15 ZFHX3 ZFHX4 ZFP36L2 ZFR2 ZFYVE21 ZFYVE9 ZGPAT ZNF185 ZNF213 ZNF217 ZNF219 ZNF276 ZNF319 ZNF347 ZNF396 ZNF41 ZNF415 ZNF423 ZNF44 ZNF454 ZNF467 ZNF496 ZNF573 ZNF598 ZNF600 ZNF611 ZNF618 ZNF648 ZNF682 ZNF710 ZNF721 ZNF787 ZNF821 ZNF831 ZNF853 ZNF875 ZNF91 ZNHIT6 ZP1 ZPBP2 ZRSR2 ZSCAN22
Column: 41598_2025_96204_MOESM1_ESM.xlsx-LC1_T4_Tissue-ANN_GENE

Genes (354): ABCC5 ABL1 ABRAXAS1 ACTA2 ACVR1B ADA2 AIMP2 AKT1 AKT2 AKT3 ALK APC AR ARAF ARID1A ARID1B ARID2 ASAH1 ASXL1 ATG4B ATM ATR ATRX AURKA AURKB AURKC BAP1 BCL2 BCL6 BCOR BCORL1 BCR BIRC3 BLM BNIPL BRAF BRCA1 BRCA2 BRIP1 BRSK2 BTK BYSL C11orf65 C12orf43 C16orf86 CA5B CALR CARD11 CBARP CBL CBLB CCND1 CCND3 CCNE1 CCNL1 CD274 CDC73 CDH1 CDK4 CDK6 CDKN2A CEBPA CEP72 CHEK1 CIC CREBBP CRLF2 CSF1R CSF3R CTCF CTNNB1 CUX1 CYLD DAXX DDR2 DICER1 DNAH1 DNAH6 DNAJB2 DNAJC6 DNM2 DNMT3A DOT1L DRC12 DTYMK EED EGFR EGLN1 EMC3 ENKD1 EP300 EPAS1 EPHA5 EPM2AIP1 EPN1 ERBB2 ERBB3 ERBB4 ERG ESR1 ETFRF1 ETV6 EVI2A EXO1 EZH2 FAM20A FANCA FANCC FANCD2 FANCD2OS FANCE FANCF FAS FBXO11 FBXW7 FGF4 FGFR1 FGFR2 FGFR3 FGFR4 FH FLCN FLT3 FLT4 FRS2 FUBP1 GALNT12 GATA2 GATA3 GEN1 GNA11 GNAQ GNAS GREM1 GRIN2A H1-5 H2AC4 H2AC7 H3-3A H3-4 H3C11 H3C2 H3C4 H4C13 H4C2 HGF HMGXB3 HNF1A HPDL HSP90AA1 HSPA4L ID3 IDH1 IDH2 IFI30 IGF1R IGFLR1 IGL IKZF3 IL5 IL7R INHBA IRF4 JAK1 JAK2 JAK3 KAT6A KDM5C KDM6A KDR KEAP1 KHDC4 KIT KLC1 KLLN KMT2A KMT2B KMT2C KMT2D KRAS LETM1 LGALS9 LGALS9B LGALS9C LIMD2 LRP1B LTBP4 MAP2K1 MAP2K2 MAP3K1 MAP3K14 MAP4K2 MCL1 MCRIP1 MDM2 MDM4 MED12 MEN1 MET METTL23 MFSD11 MIEN1 MITF MLH1 MRE11 MRPS18C MSH2 MSH6 MTCL2 MTOR MUTYH MXRA7 MYCL NEXN NF1 NF2 NFE2L2 NFKBIA NKX2-1 NKX2-4 NOTCH1 NOTCH2 NOTCH3 NPM1 NSD1 NSD2 NTRK1 NTRK2 NTRK3 OSMR PA2G4 PALB2 PARD6A PAX5 PBRM1 PDE9A PDGFRA PDGFRB PHF7 PHKG2 PIK3CA PIK3R1 PIK3R2 PIM1 PKD1 PLCG1 PMS1 PMS2 POLD1 POLE PPP1R27 PRDM1 PRDM16 PRKAG1 PRKAR1A PRKDC PRSS1 PRSS21 PRUNE1 PTCH1 PTEN PTPN11 PTPN9 PTPRN2 PXMP2 RAC1 RAD21 RAD23A RAD50 RAD51 RAF1 RASGEF1A RB1 REEP5 REEP6 RET RHEB RHOA RIBC1 RIT1 RNF43 ROS1 RUNX1 SDHB SETBP1 SETD2 SF3B1 SH2B2 SH2D2A SLC13A2 SMAD4 SMARCA4 SMARCB1 SMC1A SMC3 SMO SOCS1 SOCS5 SOX2 SOX8 SPDYE5 SPOP SPRTN SRC SRP19 SRSF2 STAG2 STAT3 STK11 STRADA SUFU SUZ12 SYN1 TAL1 TAPBP TCF3 TENT5C TERT TET2 TGFBR2 TIMM8A TMED1 TMEM108 TNFAIP3 TNFRSF14 TP53 TPPP TRAF3 TRB TSC1 TSC2 TSGA10 TSHR TSNARE1 TSPAN31 TUBA4B U2AF1 U2AF1L4 U2AF2 UBXN2B VHL WT1 XPO1 XRCC3 XRN1 ZBTB22 ZBTB32 ZFYVE21 ZNF217 ZNF276 ZNF496 ZNF598 ZPBP2 ZRSR2
Column: 41598_2025_96204_MOESM1_ESM.xlsx-LC1_T4_Organoid-ANN_GENE

Paper: PMC11978853 (part 4 of 10)
